Paper: PMC10564723
Gene lists read by software from the paper's tables and supplementary files (Rummagene). Names were converted to human gene symbols, whatever the organism studied; row order is not kept.

Column: 41421_2023_593_MOESM2_ESM.xlsx-Supplementary_Table_S8-Unnamed_0
Caption: cell type expressed representative marker genes (Fig. 1j and Supplementary Fig. S3k and Table **S1**)  Supplementary Tables S1–S10
Genes (13): ATF3 CD177 CD19 CD68 CXCL3 CXCR2 DCAKD IFIT1 IFITM2 IFITM3 LARS2 MPO TTN
